Paper: PMC4479521
Source: Rummagene, which extracts columns of genes from supplementary tables. Genes are given as human symbols even where the study used another organism, and not in the table's order.

Column: acn30002-0595-sd4.pdf-0-Name_alternative_name
Caption: was between 25.5 and 28.8. Data shown are the average of four independent arrays. **Appendix S1**
Genes (57): ACTB, ADGRB1, ADGRB2, ADGRB3, ADORA1, ADORA2A, ADORA2B, ADORA3, ADRA1A, ADRA1B, ADRA1D, ADRA2A, ADRA2B, ADRA2C, ADRB1, ADRB2, ADRB3, AGTR1, AGTR2, ALOX12, ALOX5, APLNR, AVPR1A, AVPR1B, AVPR2, B2M, BDKRB1, BDKRB2, BRS3, C3AR1, C5AR1, CALCR, CALCRL, CASR, CCKAR, CCKBR, CCR1, CCR2, CCR3, CCR4, CCR5, CCR6, CCR7, CCR8, CCR9, CCRL2, CELSR1, CELSR2, CELSR3, CHRM1, CHRM2, CHRM3, CHRM4, CHRM5, CMKLR1, GRK2, GRK3

Column: acn30002-0595-sd4.pdf-1-CNR1
Caption: was between 25.5 and 28.8. Data shown are the average of four independent arrays. **Appendix S1**
Genes (52): ADGRE1, ADGRF1, ADGRF3, ADGRF4, ADGRG4, ADGRG5, ADGRL4, CMKLR2, CNR2, CRCP, CRHR1, CRHR2, CX3CR1, CXCR3, CXCR4, CYSLTR1, CYSLTR2, DRD1, DRD2, DRD3, DRD4, DRD5, EDNRA, EDNRB, FFAR1, FPR1, FRZB, FSHR, FZD1, FZD2, FZD3, FZD4, FZD5, FZD6, FZD7, FZD9, GABBR1, GABBR2, GALR1, GALR2, GALR3, GAPDH, GCGR, GHRHR, GHSR, GIPR, GLP1R, GLP2R, GNRHR, GPBAR1, GPR101, GPR108

Column: acn30002-0595-sd4.pdf-2-GPR116
Caption: was between 25.5 and 28.8. Data shown are the average of four independent arrays. **Appendix S1**
Genes (55): ADGRA1, ADGRA3, ADGRG1, ADGRG2, ADGRG3, ADGRG6, ADGRG7, GPR119, GPR12, GPR135, GPR139, GPR141, GPR143, GPR149, GPR151, GPR153, GPR155, GPR156, GPR157, GPR158, GPR160, GPR162, GPR173, GPR176, GPR19, GPR20, GPR22, GPR25, GPR26, GPR27, GPR3, GPR33, GPR34, GPR35, GPR37, GPR37L1, GPR4, GPR50, GPR6, GPR61, GPR68, GPR83, GPR85, GPR87, GPR88, GPRC5A, GPRC5B, GPRC5C, GPRC6A, GRM1, GRM2, GRM3, GRM4, GRM5, GRM6

Column: acn30002-0595-sd4.pdf-3-GRM7
Caption: was between 25.5 and 28.8. Data shown are the average of four independent arrays. **Appendix S1**
Genes (49): ADGRL1, ADGRL2, ADGRL3, GRM8, GRPR, GUSB, HCRTR1, HCRTR2, HMBS, HPGD, HPRT1, HRH1, HRH2, HRH3, HRH4, HTR1A, HTR1B, HTR1D, HTR1F, HTR2A, HTR2B, HTR2C, HTR4, HTR5A, HTR6, HTR7, ICAM1, KISS1R, KNG1, LANCL1, LGR4, LGR5, LHCGR, LTA4H, LTB4R, LTB4R2, LTC4S, MAPK1, MAPK14, MAS1, MC2R, MC3R, MC4R, MC5R, MCHR1, MRGPRD, MRGPRE, MRGPRF, MRGPRG

Column: acn30002-0595-sd4.pdf-4-MRGPRH
Caption: was between 25.5 and 28.8. Data shown are the average of four independent arrays. **Appendix S1**
Genes (53): MTNR1A, MTNR1B, NMBR, NMUR1, NMUR2, NPBWR1, NPFFR1, NPFFR2, NPY1R, NPY2R, NPY5R, NTSR1, NTSR2, OPN1MW, OPN1SW, OPN4, OPN5, OPRD1, OPRK1, OPRL1, OPRM1, OXGR1, OXTR, P2RY1, P2RY12, P2RY13, P2RY14, P2RY2, P2RY4, P2RY6, PPIA, PPIB, PRLHR, PROKR1, PROKR2, PTAFR, PTGDR, PTGER1, PTGER2, PTGER3, PTGER4, PTGFR, PTGIR, PTGIS, PTGS1, PTGS2, PTH1R, PTH2R, RAMP1, RAMP2, RAMP3, RGR, RHO

Column: acn30002-0595-sd4.pdf-5-RLN3R1_RXFP3
Caption: was between 25.5 and 28.8. Data shown are the average of four independent arrays. **Appendix S1**
Genes (37): CD40, RPLP2, RRH, SCTR, SMO, SSTR1, SSTR2, SSTR3, SSTR4, SSTR5, SUCNR1, TAAR1, TAAR5, TAAR6, TAAR9, TACR1, TACR2, TACR3, TAS1R1, TAS1R2, TAS1R3, TBP, TBXA2R, TBXAS1, TFRC, TM7SF3, TNF, TNFRSF1A, TNFRSF1B, TRHR, TSHR, UBC, UTS2R, VCAM1, VIPR1, VIPR2, YWHAZ
